Source: Rummagene, which extracts columns of genes from supplementary tables. Genes are given as human symbols even where the study used another organism, and not in the table's order.

Genes (13): ADM5, APOBEC1, ELOVL2, FGF17, GMDS, INPP5F, ITGA11, MIDN, PTGDR2, RNF39, SETD1B, ST6GAL1, VPS18
Column: 41467_2025_Article_65845.nxml-Table_1-Gene_Symbol

Genes (40): ABHD10, ABTB3, AHRR, AMPD2, ARHGEF10, C8orf58, CCR6, CHRNA5, CLDN15, CLEC3B, COL18A1, COL6A1, DMPK, EPS8L2, FAM131A, HOXB3, LGALS3BP, LGR6, LMF1, LRFN1, MAD1L1, MYO1C, PAG1, PGAP3, PLEKHH3, PRMT6, ROBO3, RPS6KA2, SCN9A, SP140, STX1B, SYNGR1, TAP2, TJP2, TLE2, TMEM220, TMEM63B, TSPAN4, UNC13D, WNT6
Column: 41467_2025_Article_65845.nxml-Table_2-Gene

Genes (105): ABHD10, ABTB3, ACSL5, ALDH3B1, ALK, B3GALT4, BMP2, BMPR1A, CACNB4, CARD10, CCDC88C, CCNI2, CD72, CDC42, CERS2, CFDP1, CHLSN, CHRNA5, COL23A1, COL6A1, CSF1, CSGALNACT1, CSPG4, DLX4, ECE1, ELOVL2, EPS8L2, EXOC3L4, EZR, FAM131A, FBXO44, FERMT3, FGF17, FGF20, GABBR1, GALNT10, GGT5, GMDS, GRM2, HNF1B, HOXC9, ICAM3, IL1R2, INPP5F, ITGA11, KCP, KCTD12, KLF13, LMF1, LRFN1, LRRK1, MAN1C1, MEDAG, MKS1, MTHFD2L, MUC4, NAB2, NAV1, NFIX, NRG2, P2RX3, PAG1, PATZ1, PDLIM4, PEBP4, PFKP, PFN3, PLAAT4, PLEKHH3, PPP1R13B, RAB11FIP5, RAB20, RARB, RASGEF1A, RBM17, RCOR1, RGL2, RPL5, SBNO2, SCN9A, SETD1B, SH2B2, SLC23A3, SLC24A3, SLFN5, SMARCD3, SNED1, SNX9, SPHKAP, ST6GAL1, STRA6, SUMO1, SYNGR1, TAFA3, TFAP2E, TGIF1, TJP2, TMEM130, TRIL, TTC22, VARS1, VPS18, VWA7, WNT6, ZNF280B
Column: 41467_2025_65845_MOESM3_ESM.xlsx-SD6-Unnamed_6

Genes (298): ABCA4, ABHD14B, ABHD16B, ABR, ACACB, ACOT7, ACSL5, ADAMTSL5, ADGRB2, ADGRV1, ADIG, ADM5, AGAP2, AHDC1, AHRR, AKR1A1, AMPD2, ANKRD29, ANKS1B, AP2S1, APOBEC1, ARHGEF10, ARHGEF17, ARRB1, ATG12, ATP1A3, B4GALNT1, BANF2, BANP, BEST4, BHMT2, BMP4, BNIP5, BORCS8-MEF2B, BRSK2, BTBD18, BTBD2, C17orf75, C1QL4, C8orf58, CACNA1C, CACNA2D2, CACNG4, CALY, CAMTA1, CBX2, CCDC13, CCDC88C, CCNI2, CCR6, CD7, CD70, CDC14B, CDC42, CDKN1C, CFAP73, CFDP1, CHN2, CHRNA5, CHST3, CLDN15, CLEC3B, CLU, CMIP, CNKSR3, COL11A2, COL18A1, COL23A1, CPLANE1, CROCC, CSF1, CTF1, CYREN, DLG4, DMPK, DRD2, DSCAML1, DTNB, DTNBP1, ECI1, ELOVL2, EMP2, EPHA8, ERC1, ERC2, EXT1, FAM110B, FAM131A, FAM53B, FBXL8, FBXO10, FBXO44, FERMT3, FGF17, FGFR3, FN3KRP, FOXJ3, FOXL2, FRMD8, FSCN1, FUT2, FXYD6, GALNT10, GALR3, GATA3, GATA4, GATD3, GDF11, GGCT, GLRB, GP9, GPNMB, GPR37, GRIN2D, GRK7, GRM4, HAS3, HMGA2, HNRNPUL1, HOXB3, HOXC9, HUNK, IGF1, IGLON5, IGSF11, IL12A, IL1RAP, INPP5F, IQCE, ITGA11, KCNQ1, KCNS1, KCP, KCTD12, KIAA1210, KIF13A, KIT, KLHL29, KLK11, LARGE2, LAT2, LCN6, LCP2, LDB3, LFNG, LGALS3BP, LGR6, LIX1, LMAN1L, LMBR1L, LMF1, LOXL3, LRCH1, LRP12, LRRC4C, LRRN1, LSP1, LTBP1, LTBR, MAD1L1, MAML3, MAP1A, MAPK13, MCF2L, MCMBP, MIDN, MMP11, MPIG6B, MRO, MRPS11, MUCL3, MYO1C, NAGLU, NAV1, NCOR2, NDRG2, NDUFA5, NDUFS4, NFE2, NFIX, NKD2, NR1H3, NRARP, NRG2, NRL, NTMT2, OR6Q1, OSBPL6, PDLIM4, PEX26, PGAP3, PHAF1, PIK3CD, PITPNC1, PLAGL1, PLXNA1, PMEPA1, PNKD, PPCS, PPFIA3, PPFIBP1, PPIC, PPM1M, PPT2, PRDM16, PRICKLE2, PRMT6, PRRX2, PSD2, PTAFR, PTGDR2, PTPRU, RAB20, RAD51B, RADIL, RAI1, RALGDS, RARA, RASL12, RBM20, RBPMS, RFLNA, RGS6, RHBDL3, RNF19B, RNF39, ROBO3, RPL41, RPS6KA1, RPS6KA2, RTN2, SAMD14, SBK1, SETBP1, SETD1B, SH2B2, SH3PXD2B, SLC10A4, SLC24A3, SLC25A45, SLC35C1, SLC37A1, SLC43A1, SLC9B2, SLCO3A1, SMAD3, SMARCD3, SMO, SP140, SPATA31E1, ST6GAL1, STRA6, STX1B, SYNE1, TAP2, TBX2, TBX4, TCEA3, TELO2, TFAP2E, TGFBR1, TGIF1, TLE2, TMBIM1, TMEM123, TMEM190, TMEM220, TMEM263, TMEM63B, TNS2, TRIM2, TRIM31, TSBP1, TSPAN17, TSPAN4, TTC22, ULK3, UNC13D, UNC5D, VAT1L, VPS18, VWA7, VWF, WDR35, WNT2B, WNT6, XXYLT1, YPEL4, ZCCHC3, ZFHX3, ZFYVE28, ZMYND15, ZNF366, ZNF385A, ZNF423, ZNF554, ZNF787, ZYG11A
Column: 41467_2025_65845_MOESM3_ESM.xlsx-SD7-Unnamed_6

Genes (2004): A1BG, AAK1, ABCA13, ABHD10, ABHD16B, ABHD17C, ABHD4, ABHD8, ABRACL, ABTB3, ACACB, ACAD8, ACAP1, ACOT4, ACOX2, ACSS3, ACTL9, ACTR3, ACTRT2, ACVR2A, ACVRL1, ACYP2, ADAMTS2, ADAMTS8, ADAMTS9, ADAMTSL5, ADAP1, ADARB2, ADCK2, ADCY3, ADCY9, ADGRA2, ADGRB1, ADGRB2, ADGRL3, ADGRL4, ADHFE1, ADI1, ADIG, ADM2, ADORA2A, AGAP3, AGBL1, AGBL4, AGFG2, AGO4, AGRN, AHDC1, AHNAK, AHRR, AIG1, AIM2, AIRE, AK1, AK3, AKAP12, AKAP6, AKNAD1, AKR1C4, ALDH1L1, ALDH2, ALG1, ALK, ALKAL1, ALKAL2, ALMS1, ALOX5, ALPG, ALPK3, ALX3, AMOTL1, AMZ1, ANAPC2, ANGPT4, ANK1, ANKH, ANKLE1, ANKLE2, ANKRD11, ANKRD33B, ANKRD34A, ANKRD34B, ANKRD39, ANKRD52, ANKRD6, ANKS1A, ANO10, ANOS1, ANP32A, ANXA4, AP1M2, AP2A2, AP5Z1, APBA3, APC2, APOA4, APOC2, APOC3, APPL2, AQP1, AQP11, AQP2, ARF5, ARHGAP10, ARHGAP12, ARHGAP22, ARHGAP27, ARHGAP44, ARHGAP45, ARHGEF10, ARHGEF12, ARHGEF15, ARHGEF16, ARHGEF17, ARHGEF26, ARHGEF28, ARID3A, ARID5A, ARID5B, ARL15, ARL2BP, ARL8A, ARL8B, ARMC7, ARPC1B, ARRDC1, ART4, ASB1, ASB18, ASB2, ASCL2, ASIC2, ASPSCR1, ATF3, ATG16L2, ATIC, ATOSB, ATP10A, ATP1A2, ATP6V1B2, ATP8A2, AXIN2, AZGP1, B3GALT4, B3GLCT, B4GALNT1, B4GALNT4, B4GALT2, BAHCC1, BAIAP2L2, BCAT1, BCL2, BCL3, BCL7C, BCL9L, BEAN1, BEGAIN, BEST4, BHLHE41, BICRA, BIK, BLM, BMI1, BMP2, BMP3, BMP6, BMPR1A, BMPR1B, BNC2, BNIP5, BOP1, BORCS6, BRD2, BRF1, BRSK1, BRSK2, BST1, BTBD17, BTBD18, BTBD19, BTBD8, BTNL2, C11orf16, C11orf91, C1QL4, C1QTNF4, C1QTNF9, C1RL, C1orf115, C1orf159, C1orf21, C1orf54, C3orf70, C6orf132, C8orf58, CA4, CABIN1, CACNA1B, CACNB1, CACNB3, CACNG7, CALCRL, CAMSAP1, CAMTA1, CAP2, CAPZB, CARD10, CARD11, CARD18, CARMIL1, CARMIL2, CARTPT, CASR, CASTOR2, CATSPER4, CAV1, CAVIN1, CAVIN2, CBFA2T3, CBL, CBLN4, CBR4, CBS, CCDC136, CCDC149, CCDC183, CCDC27, CCDC40, CCDC57, CCDC85A, CCDC85B, CCDC86, CCDC88C, CCDC91, CCDC92, CCDC97, CCN2, CCNI2, CCSER1, CD164L2, CD177, CD19, CD1D, CD300E, CD302, CD38, CD4, CD7, CD72, CD81, CDA, CDC20, CDC42BPB, CDC42BPG, CDH16, CDH4, CDH5, CDH8, CDK15, CDK16, CDK2AP1, CDO1, CDT1, CDX1, CEACAM16, CELSR1, CELSR2, CEP15, CERS4, CES4A, CFAP418, CFAP74, CFAP90, CFAP92, CFDP1, CH25H, CHADL, CHCHD6, CHD1L, CHD7, CHL1, CHRD, CHRM1, CHRNA2, CHRNA5, CHST1, CHST13, CHST3, CHUK, CILP2, CIMAP1C, CIMAP1D, CLCN1, CLDN15, CLDN6, CLDN9, CLEC16A, CLEC1A, CLK4, CLPTM1, CLPTM1L, CLTC, CLVS2, CLYBL, CMC1, CMTM2, CMYA5, CNGB3, CNIH2, CNKSR3, CNOT12, CNOT2, CNOT6L, CNOT9, CNPY1, CNTNAP1, CNTNAP2, CNTNAP5, COBL, COBLL1, COL14A1, COL17A1, COL18A1, COL1A1, COL1A2, COL23A1, COL24A1, COL4A4, COL6A1, COL7A1, COLEC12, COMMD10, COPG1, COPRS, CORO2B, COX17, COX18, COX4I2, COX5A, COXFA4L2, CPAMD8, CPE, CPEB1, CPEB3, CPLANE1, CPLX1, CPNE2, CPNE5, CR1L, CRABP1, CRAMP1, CRB1, CRB2, CREB3L2, CREB5, CREG1, CRH, CRIM1, CRISPLD1, CROCC, CRTAP, CRYBA4, CRYBG2, CRYGC, CRYL1, CSMD1, CSMD2, CSPG4, CTAGE1, CTCF, CTCFL, CTNND2, CUL2, CXCL5, CXXC5, CYB5R2, CYBA, CYFIP1, CYP26C1, CYP27A1, CYP2F1, CYP2W1, CYP4F12, CYP4F22, CYP4V2, CYP7B1, CYSTM1, CYTH4, DAB2IP, DACT2, DBX1, DBX2, DCBLD1, DCBLD2, DCC, DCHS1, DCK, DCLK1, DCUN1D5, DDAH1, DECR2, DEDD2, DEGS2, DENND11, DENND2B, DENND5B, DEPTOR, DHRS13, DHRS3, DHX58, DIO3, DIP2C, DIPK1A, DIRAS3, DLC1, DLG5, DLGAP2, DLGAP3, DLK1, DLL1, DLX2, DMRT1, DMTN, DNAH17, DNAJB13, DNAJB6, DNAJC10, DNAJC8, DNER, DNHD1, DOC2A, DOCK1, DOCK2, DOCK6, DOK4, DOK5, DPF1, DPF3, DPM2, DPP6, DPYSL3, DPYSL5, DSCAM, DSCAML1, DSPP, DUSP5, DYDC2, DYNC1H1, DYNC1I2, DYNC2I1, E4F1, EBF1, EBF2, EBF3, EBF4, ECE1, ECT2, EDIL3, EDN2, EEF1A2, EEPD1, EFCAB8, EFHC2, EFNB2, EFR3B, EGLN3, EHD1, EIF2AK3, EIF3A, EIF4B, EIF4G3, ELAPOR1, ELF5, ELFN2, ELK3, ELL3, ELOVL2, ELP3, ELP6, EMC4, EME2, EMP2, ENDOG, ENGASE, ENO1, ENPP7, ENTREP2, EOGT, EPAS1, EPC2, EPHA1, EPHA2, EPHB1, EPHX1, EPHX4, EPN3, EPS15, EPS8L2, ERAL1, ERGIC1, ERI3, ERICH1, ERICH3, ERN2, ERP27, ERRFI1, ESAM, ESPN, ESPNL, ESRRA, ESRRG, ETFBKMT, ETNK2, ETV2, ETV6, EVX1, EXOC2, EXOC3L2, EXOC3L4, EXOC6B, EXOSC8, EXPH5, EYA3, F10, F12, F5, FAAP20, FAIM2, FAM107B, FAM110B, FAM114A1, FAM131A, FAM131C, FAM174B, FAM178B, FAM187B, FAM20B, FAM219A, FAM219B, FAM43B, FAM53A, FAM53B, FAM78B, FAM81A, FAM89A, FANCC, FANCG, FARP1, FARS2, FAT1, FAXC, FBLIM1, FBN1, FBRSL1, FBXL14, FBXL17, FBXL18, FBXL20, FBXL7, FBXL8, FBXO10, FBXO16, FBXO2, FBXO27, FBXO40, FBXO42, FCGR3B, FER, FER1L5, FETUB, FEV, FEZF2, FFAR2, FGD2, FGF11, FGF12, FGF14, FGF17, FGF18, FGF20, FGF9, FGFBP1, FGFBP2, FHOD3, FIZ1, FKBP10, FKBP4, FKBP8, FLT1, FLVCR2, FMN2, FMNL2, FNDC1, FNDC7, FNIP2, FOXJ3, FOXK2, FOXL2NB, FOXN2, FOXP1, FOXQ1, FREM1, FRMD4A, FRMD6, FRMD8, FRMPD4, FRRS1L, FSCN1, FSIP1, FSTL1, FSTL3, FSTL4, FUT9, FXYD4, FYB2, GABBR2, GABRE, GADD45B, GAK, GAL, GALNS, GALNT2, GALNT6, GALNT8, GALNTL6, GALR3, GAPDH, GAS2, GATA4, GBX1, GCFC2, GCK, GCM2, GCNT3, GDF11, GDI1, GFRA3, GFUS, GGA2, GGCT, GGT1, GGT7, GIMAP8, GJA4, GJB2, GJD2, GLB1L2, GLDC, GLI2, GLI3, GLIS1, GLS, GLS2, GLYAT, GLYR1, GMDS, GMEB2, GMFB, GMPS, GNA12, GNAI1, GNAI2, GNG11, GNG13, GNG7, GNG8, GNMT, GNPDA1, GNPNAT1, GOT2, GP5, GPC4, GPIHBP1, GPN2, GPR158, GPR37, GPR39, GPRIN1, GPRIN3, GPSM3, GPT, GPX3, GRAMD1B, GRB10, GRB14, GRB7, GRHL2, GRID1, GRID2, GRIK3, GRIN2D, GRIP2, GRK5, GRK7, GRM4, GRM6, GRTP1, GSE1, GSTA2, GTF3A, GTSF1, GUCY2D, GUSB, GYS2, H1-0, H1-1, H1-2, H2AC25, HAL, HAUS6, HCFC1, HCN1, HCN4, HCRT, HCRTR1, HDAC2, HDAC4, HDHD2, HEATR1, HELT, HES1, HES3, HEYL, HHIPL1, HID1, HK2, HLA-A, HLA-B, HLA-DOA, HLA-DPA1, HLA-DQA2, HLA-DQB1, HLA-DQB2, HLA-G, HLCS, HMGA2, HMGB1, HMGN2, HNRNPA3, HOOK3, HOXA10, HOXA3, HOXA4, HOXA7, HOXB3, HOXB7, HOXB9, HOXC10, HOXC4, HOXC8, HOXC9, HOXD10, HOXD9, HPCA, HPCAL1, HRC, HRCT1, HS6ST1, HSD17B14, HSD17B2, HSD17B8, HSPB6, HTRA3, HTT, HUNK, IDH3A, IER3, IFI16, IFITM1, IFITM2, IFNGR2, IFT140, IGF1R, IGF2BP3, IGFN1, IGLON5, IGSF9B, IKZF1, IL12A, IL17D, IL1RAPL1, IL23A, IL3, IL34, INHBB, INPP5A, INSM2, IPO8, IQCF5, IQSEC1, IQSEC3, IQUB, IRAK2, IRF1, IRF9, IRX1, ISG20L2, ITFG2, ITGA10, ITGA11, ITGA2B, ITGA9, ITGAE, ITPR2, ITPR3, IVNS1ABP, JADE2, JAKMIP2, JAM2, JAML, JCAD, JOSD2, JTB, KANK4, KAT6B, KATNAL2, KAZALD1, KBTBD11, KBTBD12, KCNA10, KCNAB3, KCNB1, KCNE3, KCNG1, KCNH3, KCNH4, KCNH8, KCNIP1, KCNK5, KCNK9, KCNN1, KCNN4, KCNS1, KCNT1, KCNV1, KCTD12, KDM4B, KEL, KIAA0319L, KIAA0513, KIAA0753, KIAA1671, KIDINS220, KIF13B, KIF1A, KIF22, KIF26A, KIF26B, KIF3C, KIFBP, KLF10, KLF13, KLF7, KLHDC7B, KLHL25, KLHL26, KLHL28, KLHL29, KLHL30, KLHL35, KLK4, KMT2C, KNDC1, KPRP, KRABD5, KRCC1, KRT25, KRT8, KRT81, KRT83, KRT84, KRT9, KRTAP22-1, KRTAP5-10, KRTAP5-11, KYNU, L3MBTL4, LAMA5, LAMB1, LAMP5, LANCL2, LAPTM4B, LBH, LBP, LCN6, LCP2, LDLRAD3, LDLRAP1, LEFTY1, LEFTY2, LENG8, LETM1, LGALS3, LGALS3BP, LGALSL, LGI3, LGI4, LHFPL2, LHFPL6, LHX4, LHX9, LIMD1, LIMD2, LIN28A, LIN9, LINGO1, LINGO3, LIPT2, LLPH, LMAN2, LMBR1L, LMF1, LMO4, LMO7, LMOD3, LMTK1, LMTK3, LMX1B, LNPK, LOC728743, LONP2, LOXL1, LOXL2, LOXL4, LPAR3, LPCAT1, LPCAT3, LPIN1, LPIN3, LRFN1, LRFN3, LRIG1, LRMDA, LRP1, LRP1B, LRP2, LRP5, LRP6, LRRC14B, LRRC2, LRRC37B, LRRC43, LRRC4C, LRRC55, LRRC71, LRRC73, LRRC8B, LRRC8E, LRRFIP1, LRRK1, LRRN1, LRRN4, LRRN4CL, LSAMP, LSM7, LTBP1, LUZP2, LY6D, LY6G5C, LY6G6D, LY6G6F, LYPD2, LYPD6B, LZTS2, MACF1, MACROD1, MAFK, MAGI2, MAK, MALL, MAML3, MAN1C1, MAN2A2, MAP10, MAP1A, MAP1LC3A, MAP2K6, MAP3K15, MAP3K6, MAP3K8, MAP6D1, MAP7, MAP9, MAPK13, MAPK15, MAPRE1, MARCKSL1, MAS1, MAS1L, MAST1, MATCAP1, MATN1, MBOAT4, MC3R, MCAM, MCC, MCF2L, MCF2L2, MCOLN2, MCOLN3, MCPH1, MDC1, MDFI, MDGA1, MDGA2, ME1, MEDAG, MEGF6, MEIG1, MEIOC, MEPE, METRN, METRNL, METTL8, MEX3D, MFN1, MFSD6L, MICU3, MIDN, MITF, MIXL1, MKX, MLIP, MLLT6, MLNR, MMP14, MMP16, MMP23B, MOB3A, MOGAT2, MORN1, MPDZ, MPHOSPH10, MPHOSPH8, MPPE1, MPPED2, MRAP2, MRPL23, MRPL36, MRPS16, MRPS35, MRTFA, MRTFB, MSI1, MSMP, MST1R, MSX2, MT1M, MTG1, MTHFD2L, MTMR12, MTSS1, MTSS2, MUC2, MUC5B, MUC6, MUCL3, MXD4, MXRA5, MYBPC3, MYBPHL, MYC, MYEF2, MYG1, MYH7, MYH7B, MYL10, MYLK4, MYO1C, MYO1E, MYO1F, MYO1G, MYO7B, MYOM2, MYOM3, MYT1, N4BP2, NAA15, NAALADL2, NAB1, NAB2, NACC2, NAGLU, NANOG, NAV1, NAV2, NAXE, NBEA, NCAM2, NCAPD2, NCK1, NCOA2, NCOR1, NDFIP1, NDST1, NDUFA5, NDUFC2, NEBL, NECTIN4, NEDD9, NEIL1, NELFA, NELFB, NEU1, NEURL3, NEUROD2, NEUROG1, NEXMIF, NFE2, NFE2L1, NFE2L3, NFIX, NGEF, NGFR, NHSL3, NID1, NINJ2, NIPAL2, NIPSNAP1, NKAIN3, NKX2-3, NKX3-2, NKX6-1, NKX6-3, NLGN2, NLRC5, NMBR, NMNAT2, NMRK2, NMUR1, NMUR2, NOS3, NOTCH4, NPBWR2, NPHP4, NPPC, NPR1, NPR3, NPTX2, NPTXR, NR1D1, NR2E1, NR4A2, NR5A1, NRARP, NRG1, NRIP3, NRL, NRN1, NRSN1, NT5DC1, NT5M, NTN1, NUAK1, NUBP2, NUCLEOLIN, NUDCD2, NUMBL, NUP210, NXNL1, NXPH1, NXPH4, NYAP1, NYX, OAZ1, OGFOD2, OLFML2A, OMA1, OPCML, OR10H1, OR12D2, OR4D5, OR51A2, OR51F2, OR5AU1, OR5B17, OR6B3, OR8A1, ORAI3, OTC, OTOF, OTOP2, OTOP3, OTUD7A, OVGP1, P2RX3, P4HB, PACSIN1, PAF1, PAG1, PAPPA, PARD3, PARVA, PATL1, PBX1, PBX2, PCBP4, PCDH12, PCDH17, PCDHB13, PCDHB2, PCDHB3, PCDHB4, PCNT, PCP2, PCSK1, PCSK2, PCYOX1L, PDE1C, PDE4C, PDE6A, PDE7B, PDGFRA, PDGFRB, PDGFRL, PDHA2, PDS5B, PDZD7, PDZRN4, PEBP4, PENK, PEX14, PEX39, PEX5L, PEX6, PFKFB3, PFKP, PFN3, PGAP3, PGAP4, PGD, PGRMC1, PGS1, PHACTR1, PHAF1, PHC1, PHETA1, PHLPP1, PHOX2A, PHYKPL, PI16, PI4K2B, PIAS3, PIEZO1, PIEZO2, PIGB, PIGS, PIK3CD, PIP4K2B, PITPNM2, PITX3, PKN1, PKNOX2, PLA2G1B, PLA2G3, PLA2G4D, PLA2G4E, PLAAT1, PLAAT4, PLBD1, PLCD1, PLCD4, PLCG2, PLCL2, PLD6, PLEK2, PLEKHG7, PLEKHH3, PLEKHO2, PLIN2, PLIN4, PLK5, PLLP, PLP2, PLPP4, PLPPR1, PLXDC1, PLXNA1, PLXNA4, PLXNC1, PLXND1, PMAIP1, PMF1, PMP22, PNLIPRP2, PNMA8B, POC5, POFUT3, POFUT4, POGK, POLR1A, POLR1D, POM121, POU2F3, POU4F2, PPARGC1B, PPFIA3, PPFIBP2, PPL, PPP1CC, PPP1R13B, PPP1R14A, PPP1R1B, PPP1R27, PPP2R2C, PPP2R3A, PPP3R1, PRAM1, PRDM11, PRDM13, PRDM4, PRDM6, PRDX4, PRG2, PRICKLE1, PRICKLE2, PRKAR2B, PRKCH, PRKCZ, PRKD1, PRMT2IP, PROP1, PRP4K, PRPF3, PRPF40B, PRPH, PRPH2, PRR12, PRR14L, PRR15, PRR30, PRR35, PRR5L, PRRC1, PRRC2B, PRRC2C, PRRT1, PRRX2, PRSS16, PRSS27, PRTFDC1, PRTG, PSD, PSD2, PSKH2, PSMD2, PTCHD4, PTCRA, PTDSS1, PTGDS, PTGER4, PTGIR, PTH2, PTMS, PTP4A1, PTPN14, PTPN6, PTPRCAP, PTPRE, PTPRN, PTPRZ1, PTTG1, PTX4, PUSL1, PWP1, PXDN, PYCR3, QDPR, QRFP, QSOX2, QTGAL, QTRT1, R3HDM2, RAB11FIP4, RAB11FIP5, RAB15, RAB17, RAB1B, RAB20, RAB3B, RAC2, RAD21, RAD23B, RAD51B, RAD52, RAD54B, RADIL, RAI1, RANGAP1, RARRES2, RASA3, RASGEF1A, RASGEF1C, RASIP1, RASL10B, RASSF10, RASSF2, RAVER1, RBBP7, RBFOX3, RBM15, RBM20, RBM22, RBM27, RBM43, RBP4, RBPMS2, RCAN3, RCBTB2, RCC2, RCL1, RCOR1, RCSD1, RDX, RENBP, RER1, RETN, RETREG1, REXO1, RFLNB, RFX1, RGCC, RGS2, RGS6, RGS7, RGSL1, RHBDF1, RHBDL3, RHPN1, RIIAD1, RILP, RILPL2, RIMBP2, RIMS3, RIMS4, RIN1, RIN2, RIN3, RIPOR2, RIPPLY2, RLN3, RNF11, RNF112, RNF126, RNF130, RNF144A, RNF145, RNF166, RNF183, RNF2, RNF220, RNPEP, ROPN1L, ROR2, RP1L1, RPH3AL, RPIA, RPL11, RPL19, RPL3L, RPL5, RPRD2, RPS10, RPS18, RPS19, RPS6KA1, RPS6KA2, RPS7, RPUSD1, RRAGA, RRP15, RSPH9, RSPO1, RTF2, RTKN2, RTN4RL1, RUBCNL, RUNX1, RUNX3, RXRA, RXRB, S100A10, S100A12, S100B, S1PR1, SAC3D1, SALL2, SALL3, SALL4, SAMD11, SAMD12, SAPCD2, SARM1, SBF1, SBK2, SBNO2, SBSPON, SCARA5, SCGB1D4, SCGB2A1, SCGB2A2, SCN8A, SCN9A, SCOC, SCRT1, SCRT2, SDAD1, SDC2, SDC3, SDCCAG8, SDHAF1, SDK2, SDR42E1, SEC31B, SEC63, SELENBP1, SEMA3F, SEMA4C, SEMA5A, SEMA5B, SEMA6B, SEMG1, SERGEF, SERP2, SERPINB5, SERTAD1, SETD1B, SF3A3, SFT2D3, SFTA2, SFTPC, SGK3, SGMS1, SGMS2, SGPP2, SGSH, SH2B2, SH2D3A, SH3BP4, SH3BP5L, SH3PXD2B, SHANK1, SHFL, SHH, SHQ1, SHROOM1, SHROOM3, SIGLEC1, SIK1, SIM1, SIPA1L3, SIX5, SKI, SKIC2, SKIDA1, SLAIN2, SLC10A4, SLC12A5, SLC12A7, SLC12A8, SLC12A9, SLC16A11, SLC17A7, SLC17A9, SLC19A2, SLC1A1, SLC1A2, SLC20A2, SLC22A15, SLC22A16, SLC22A8, SLC23A2, SLC24A2, SLC24A3, SLC25A20, SLC25A22, SLC25A37, SLC25A38, SLC25A42, SLC29A2, SLC2A1, SLC2A13, SLC2A2, SLC30A3, SLC34A3, SLC35E1, SLC35F3, SLC37A1, SLC38A2, SLC38A5, SLC38A9, SLC39A8, SLC41A3, SLC43A1, SLC45A1, SLC45A3, SLC45A4, SLC47A1, SLC4A1, SLC4A9, SLC5A7, SLC60A1, SLC67A2, SLC6A18, SLC6A19, SLC6A3, SLC6A4, SLC6A5, SLC7A10, SLC8A2, SLC9A1, SLC9B2, SLC9D1, SLCO4A1, SLFN5, SLIT1, SLIT3, SLITRK3, SLITRK5, SLPI, SLX4, SLX9, SMIM24, SMR3A, SMS, SNAI2, SNAI3, SNCG, SND1, SNED1, SNRNP48, SNTG1, SNTG2, SNW1, SNX2, SNX29, SNX9, SOBP, SOCS1, SORCS2, SORD, SOX14, SOX15, SPAG4, SPATA31E1, SPATS1, SPDEF, SPEG, SPINK2, SPIRE2, SPMIP3, SPNS2, SPOCD1, SPSB3, SPTB, SPTBN2, SPTBN5, SPX, SRCIN1, SREK1IP1, SRF, SRL, SRRM3, SSC4D, SSTR2, ST3GAL2, ST3GAL4, ST6GALNAC2, ST8SIA3, ST8SIA5, ST8SIA6, STARD10, STIM1, STIMATE, STK10, STK3, STK32C, STMN1, STMN3, STPG1, STPG3, STRA8, STRIP1, SUB1, SUFU, SUGCT, SULT4A1, SUPT20HL2, SUSD5, SUSD6, SYCE1L, SYCN, SYCP3, SYNGAP1, SYNGR1, SYNJ2, SYT2, SYT7, SYTL1, TAC3, TACC1, TACR2, TAF10, TAF4, TAFA1, TAFA2, TAS1R3, TAS2R16, TBC1D10A, TBC1D16, TBC1D22A, TBC1D24, TBCA, TBCD, TBL2, TBL3, TBX2, TBX21, TBX4, TCAP, TCEA2, TCEA3, TCP11L2, TEAD1, TEDC1, TEKTL1, TELO2, TENM4, TENT5A, TENT5B, TESK1, TESK2, TEX2, TFAP2B, TFAP2E, TG, TGIF2LX, THBS2, THEM4, THG1L, THPO, THSD4, THUMPD1, THY1, TIFA, TIMM10, TIMM22, TIMP2, TINAGL1, TK1, TLK1, TM7SF2, TM9SF2, TMC2, TMCC2, TMCO4, TMCO6, TMED2, TMEFF2, TMEM102, TMEM120B, TMEM121, TMEM123, TMEM131, TMEM132E, TMEM170B, TMEM175, TMEM184A, TMEM185A, TMEM187, TMEM190, TMEM212, TMEM215, TMEM278, TMEM35A, TMEM52, TMEM53, TMEM63B, TMEM82, TMEM86A, TMIE, TMPRSS6, TMTC1, TNFRSF1B, TNFRSF4, TNK1, TNNC2, TNRC18, TNS3, TNXB, TOLLIP, TOMM20L, TONSL, TOP1, TOP1MT, TOR4A, TP53AIP1, TPBG, TPCN2, TPGS1, TPRG1, TRADD, TRAF1, TRAF7, TRAPPC12, TRAPPC8, TRDN, TRERF1, TREX2, TRHR, TRIL, TRIM15, TRIM2, TRIM26, TRIM27, TRIM31, TRIM40, TRIM64B, TRIM65, TRIO, TRIP12, TRMT10C, TRMT61A, TRMT61B, TRPM4, TRPV2, TRRAP, TSBP1, TSC22D1, TSC22D3, TSC22D4, TSHZ2, TSKU, TSLIG3A, TSNARE1, TSPAN11, TSPAN12, TSPAN5, TSPAN6, TSPEAR, TSSC4, TTBK1, TTC22, TTC7B, TTL, TTLL11, TTLL13, TTYH3, TUB, TUBB, TUFM, TVP23A, TWF2, TXK, TXNDC11, TXNIP, TYRO3, U2SURP, UBALD2, UBAP2, UBASH3B, UBC, UBE2E2, UBE2Q1, UBE2T, UBE3C, UBTD2, UBXN1, UCHL1, UCK2, UCN, UCP2, ULK1, ULK3, UNC13D, UNC5A, UNC5C, UNC5D, UNC79, UPF1, UQCC4, USP10, USP22, USP35, USP36, USP43, USP7, USPL1, UTP23, UVSSA, UXS1, VAC14, VAMP2, VARS1, VAV3, VAX2, VBP1, VEGFC, VEZF1, VGF, VGLL3, VIM, VIPAS39, VIPR2, VPS11, VPS18, VPS37B, VSIG10L, VSNL1, VSTM2A, VSX2, VTI1A, VWA5B1, VWA5B2, VWA7, VWF, WDFY3, WDR18, WDR27, WDR45, WDR74, WDR86, WDR97, WIF1, WIPI1, WNT2B, WNT3, WNT5B, WNT6, WNT7B, WWP1, WWTR1, XKR6, XKR8, XYLT2, YIPF7, YJEFN3, YJU2B, YLPM1, YPEL4, YTHDC2, YTHDF2, ZAP70, ZAR1, ZBTB12, ZBTB42, ZBTB46, ZBTB7A, ZBTB9, ZC3H12D, ZC3HC1, ZCCHC24, ZCCHC3, ZCCHC4, ZCWPW1, ZFAND3, ZFPM1, ZFPM2, ZFYVE1, ZFYVE28, ZHX2, ZKSCAN3, ZMIZ1, ZMYM1, ZNF154, ZNF169, ZNF202, ZNF280B, ZNF300, ZNF354A, ZNF366, ZNF423, ZNF428, ZNF440, ZNF454, ZNF469, ZNF491, ZNF497, ZNF511, ZNF536, ZNF548, ZNF575, ZNF578, ZNF614, ZNF625, ZNF665, ZNF668, ZNF709, ZNF710, ZNF716, ZNF740, ZNF766, ZNF783, ZNF786, ZNF79, ZNF816, ZNF853, ZNHIT2, ZNRF2, ZSCAN20, ZSWIM2, ZSWIM4, ZSWIM5, ZYG11A
Column: 41467_2025_65845_MOESM3_ESM.xlsx-SD9-Unnamed_17

Paper: PMC12689632 (part 1 of 3)
